Gene lists read by software from the paper's tables and supplementary files (Rummagene). Names were converted to human gene symbols, whatever the organism studied; row order is not kept.

Genes (9): CD19 CD22 CD4 CD8A FCGR3B FOXP3 ICOS NCR1 PTPRC
Column: v1.xml-Table_2-Mouse

Genes (12): CCR4 CCR7 CD19 CD4 CD8A CTLA4 FCGR3B FOXP3 ICOS IL7R NCAM1 PTPRC
Column: v1.xml-Table_2-Unnamed_4

Genes (5): CCR7 CD14 FCGR3B FUT4 IL3RA
Column: v1.xml-Table_2-Unnamed_6

Paper: PMC9164149
